Paper: PMC7530788
Gene lists read by software from the paper's tables and supplementary files (Rummagene). Names were converted to human gene symbols, whatever the organism studied; row order is not kept.

Column: MOL2-14-2609-s006.docx-0-Gene
Caption: LightCycler 480 SYBR Green I Master Kit (Roche Diagnostics, Rotkreuz, Switzerland). Primer sequences (Table **S1**)  Table S1. Primer sequences used in this study  Click here for additional data file
Genes (5): HES1, SDHA, SMAD7, SNAI1, VCAN

Column: MOL2-14-2609-s006.docx-0-Gene_1
Caption: LightCycler 480 SYBR Green I Master Kit (Roche Diagnostics, Rotkreuz, Switzerland). Primer sequences (Table **S1**)  Table S1. Primer sequences used in this study  Click here for additional data file
Genes (5): HEY1, HEY2, IGFBP3, NANOG, ZEB2
